Gene lists read by software from the paper's tables and supplementary files (Rummagene). Names were converted to human gene symbols, whatever the organism studied; row order is not kept.

Genes (32): CTSB CDKN1A CCND1 FLRT1 CCNA1 ESR1 AR CCNE1 FGF1 CLU COL6A1 FAS CTNNB1 CLDN7 BAG1 CD44 ERBB2 BAD FOSL1 FASLG CDKN2A CYP19A1 CCNA2 BCL2 CTSD C3 CDKN1B CDH1 EGFR ESR2 BCL2L2 DLC1
Column: ehp.1104296.s001.pdf-0-Gene_symbol
Caption: control mechanisms and differentiation (Zhang et al. 1995) [Table 1; see also Supplemental Material, **Table S2**]  Click here for additional data file

Genes (26): MKI67 NME1 ID2 IL6 PGR ITGB4 IL6ST MT3 PAPPA KRT18 SCGB2A2 IL2RA KIT GNAS KRT19 NFYB IL6R NGF JUN GSN KLF5 MUC1 NGFR HSPB1 ITGA6 KLK5
Column: ehp.1104296.s001.pdf-1-GATA3
Caption: control mechanisms and differentiation (Zhang et al. 1995) [Table 1; see also Supplemental Material, **Table S2**]  Click here for additional data file

Genes (33): CCNA2 COL6A1 CCNA1 AR FASLG CDH1 EGFR BAD CD44 ESR2 GABRP BAG1 CCND1 DLC1 CTSB CLDN7 ESR1 C3 ERBB2 CDKN1B FAS CDKN1A CTSD BCL2 CYP19A1 FOSL1 CLU BCL2L2 CDKN2A FLRT1 CCNE1 FGF1 CTNNB1
Column: ehp.1104296.s001.pdf-3-Gene_symbol
Caption: control mechanisms and differentiation (Zhang et al. 1995) [Table 1; see also Supplemental Material, **Table S2**]  Click here for additional data file

Genes (29): MKI67 IL6R NFYB NME1 PTEN KIT GNAS JUN HSPB1 MUC1 KRT18 NGFR ID2 MT3 ITGA6 GSN KLF5 KRT19 PAPPA PLAU PGR IL2RA KLK5 NGF IL6 PTGS2 SCGB2A2 IL6ST ITGB4
Column: ehp.1104296.s001.pdf-4-GATA3
Caption: control mechanisms and differentiation (Zhang et al. 1995) [Table 1; see also Supplemental Material, **Table S2**]  Click here for additional data file

Genes (10): THBS2 THBS1 B2M TOP2A TFF1 TP53 STC2 RPL27 TGFA TIE1
Column: ehp.1104296.s001.pdf-5-Unnamed_0
Caption: control mechanisms and differentiation (Zhang et al. 1995) [Table 1; see also Supplemental Material, **Table S2**]  Click here for additional data file

Genes (18): IL6R ITGA6 SERPINB5 VEGFA HMGB1 TFF1 NME1 SCGB1D2 STC2 BCL2 PGR SLC7A5 CTSD FOSL1 FASLG SERPINA3 CCNA1 NGFR
Column: ehp.1104296.nxml--Gene
Caption: an important factor in cellular angiogenic control mechanisms and differentiation (Zhang et al. 1995) [**Table 1**]  qPCR array analysis of MCF-7 cellsBcl-2CCNA1CTSDFASLGFOSL1HMGB1IL6RITGA6NGFRNME1PGRSCGB1D2SERPINA3SERPINB5SLC7A5STC2TFF1VEGFAveh, vehicle. Significantly up‑regulated genes are shown with their corresponding p‑values (n = 3 separate arrays).

Paper: PMC3440107
